Paper: PMC11837473
Gene lists read by software from the paper's tables and supplementary files (Rummagene). Names were converted to human gene symbols, whatever the organism studied; row order is not kept.

Column: 13024_2025_Article_811.nxml-Table_1-Target
Genes (5): EIF2AK1, EIF2AK2, PPP1R15A, EIF2AK4, EIF2AK3
